Paper: PMC8716722
Gene lists read by software from the paper's tables and supplementary files (Rummagene). Names were converted to human gene symbols, whatever the organism studied; row order is not kept.

Column: DataSheet_1.docx-0-Gene
Caption: activate mouse macrophages. We cloned, expressed, and purified LAV in a soluble form ( **Supplementary Figure 1**)  Click here for additional data file
Genes (10): GAPDH IL10 IL4 CXCL10 PTGS2 IL6 CCL2 CCR3 CCR5 CXCR4
